Source: Rummagene, which extracts columns of genes from supplementary tables. Genes are given as human symbols even where the study used another organism, and not in the table's order.

Genes (560): INTS6L, KDR, TPP2, CAMK2D, ALAS2, CD3G, MARCKSL1, CH25H, C1QC, DCUN1D1, NRP1, CXCL2, SRSF3, ALDH1A1, MIS18BP1, DRG1, HMGN5, GPATCH8, CCDC146, MSR1, SSBP2, FCER1G, USP53, CXCR2, CD22, CCNT2, FCGR2B, INTS6, MS4A7, ARMC9, SASH1, APBB1IP, SP3, AJUBA, CLK4, PHIP, CDK1, MMP3, BRMS1, KYNU, PARP14, ASPN, ANXA8, TPR, KDM7A, HSPA4L, HAUS3, C4B, CCNL1, WLS, EXTL1, TMX3, UBD, YME1L1, VCL, ZEB1, ZNF445, CENPH, FGG, TOP1, MAP2K7, LIN7C, NEXN, MS4A4A, RBM26, LUC7L2, LEPR, PLXDC2, PIGR, DUSP28, TMED5, JCHAIN, ESYT1, KLF4, ASPM, IL15, SLC28A3, PROM1, CKS1B, EDIL3, LXN, PLCZ1, CLU, IFITM1, CAPSL, HYCC2, ARAP2, CHIA, TEF, FUCA2, ANLN, CCAR1, BCAT2, AKAP9, CXCL12, KNDC1, RAB11B, DYNC1LI1, CASP1, SLC34A2, HSPH1, EMCN, AIF1, CDC20, SLIT2, PDPN, KRTAP17-1, BOD1L1, CFLAR, TAOK1, SOX13, OLA1, DRAM2, PDE5A, CCL7, DTL, CYP7B1, CENPF, PRELP, ITIH4, PTX3, DEUP1, PALMD, TLR2, MROH1, FN1, TIMP1, LRRC56, GLIPR1, CYP4B1, SLC17A2, AFF4, SYNE2, COPS2, LTBP4, CCN1, BEX1, H2AC4, HNRNPA3, IL7R, ADM, NEMF, RBM3, COL8A1, CXCL9, REPS2, HMBOX1, SSBP1, CP, PLPP3, CFAP53, AKAP10, KIF5B, CXCR6, MCF2L, MAPT, CLEC6A, ZNF638, ARHGAP23, NCAPG, SPAG7, STX12, SYNJ2BP, TMC5, JUN, PCDH17, SAMHD1, LIMCH1, P4HA1, PTPRM, DARS1, PARM1, RNASE6, ABR, PPP6R3, DLST, CXCL17, RSRC2, HLTF, KIF15, CXCL3, CDC50A, C3, GNG11, YTHDF3, IL17F, FMR1, KDM6B, CXCL1, SPATA24, CWF19L2, AQP1, CEACAM1, LPP, KAT6A, MEF2C, ZMIZ1, ITGA1, CYP1B1, MMRN2, VEGFD, GPD1, GUCY1A1, ADCY8, SLC25A51, SEMA3B, DOCK6, ZFC3H1, ZCCHC9, MKI67, GADD45G, PTBP2, API5, GPCPD1, MECOM, TNFAIP2, ACSL4, PGLYRP1, FAR1, NPM3, S100A8, PPP4R3B, FASN, CYBB, NUF2, RIGI, LGI3, NIPBL, EPN2, CCL2, UMOD, STEAP4, SLFN5, DBP, CKS2, SMC5, SFTPC, MNDA, CD14, FBXO30, CIITA, THY1, PLAC8, CCL19, PIF1, MNS1, C3AR1, TRPM7, SLC39A4, GTF3C2, RBMX, CLEC4E, CALML4, PLXNB2, FHOD1, IL6, ABCA5, EPHA7, IL1RN, DMTF1, CXCL5, CHMP3, ARHGEF5, PLAA, INMT, IGSF6, TLE4, VEGFC, CADM1, OGN, UBE3A, PDE4D, SCN7A, UBE2V2, SMC2, NUS1, CYLD, THRAP3, AMY2B, S100A9, MAML2, CD4, YOD1, ANAPC2, H2AC13, CDC42BPG, BASP1, CCNA1, BDP1, PELO, TOP2A, ANGPT1, NME5, SPP1, PAXBP1, LRRCC1, KIF20B, MMP12, UBA6, EIF4A2, ARHGAP45, DNAH12, CCNE2, PLA2G2D, RSPH10B2, IL1A, MAGOHB, FUBP1, PBK, RBM39, GBP6, CCDC141, KLHL4, CD74, SLF1, CASP4, RCSD1, AFAP1L1, PLCB1, ST8SIA4, CASP12, SPECC1L, ATAD5, PPIL6, CD300LF, B2M, FGFBP1, PTK2, CHUK, IFI44, IGFBP5, ZUP1, TSTD2, RB1CC1, C1QB, MINDY2, ACAA2, DCBLD1, EXOC6B, ATP13A3, CLEC4D, FPR2, VCAM1, CD302, PRPF39, REEP4, SH3BGRL, PNISR, A2M, PIMREG, CCL28, MPEG1, PCDHGA7, RNF150, CD52, AKNA, SYCP2, IGK, CPSF1, DMD, TTC14, RPL22, CSDE1, ROCK1, NOP58, SNAPC3, ABCG2, TRAF5, ASGR1, ARAF, NRDC, CTSK, SMURF2, DAB2, LAIR1, BIRC5, HEATR3, PIM1, ATP5F1A, GP2, CXCL13, ECT2, CLEC12A, SAMSN1, NEDD4L, CFB, HNRNPH1, AIM2, ZNF292, C1QA, NFIC, KIF23, ERGIC1, SCD, LAMB2, CYB5R4, CPEB4, ACOD1, STAM2, FBXO5, PRPF8, RPRD2, JPH2, NLRC3, SMG1, KIF11, CKAP2, WDFY4, MYH10, NEURL3, ACO2, GRB10, LCN2, ZBTB16, CDK6, TFF2, COL5A2, CLEC10A, CLCA1, WFDC1, RGP1, MRPL3, NRBP2, FNBP1, ODF2, RSF1, REG3G, CRIP2, RAPH1, ATRX, ARAP1, FUS, DZIP3, CALHM6, LPIN2, CTDSPL2, KRIT1, NOXO1, HDAC5, C7, GNB2, APOD, IMP3, CCL8, ADK, NLK, CALCRL, FXYD4, CCNA2, CYP20A1, C1S, HSPB1, CD200R1, UMPS, WSB1, VWA3B, YES1, ARHGAP6, ADAM8, CD48, DYNLRB2, SPA17, RNF149, CCL20, SAA1, CTNNA1, TKT, CD72, TSPAN18, CLEC1A, TMCC3, IL1B, TUSC3, SLC6A14, SPC25, CLEC9A, AGR2, ELMO1, RBP4, CCDC88A, SLURP1, UNC45B, RCBTB1, SREK1, DLL1, DENR, KRT79, PLLP, CRISPLD2, DEPDC1, SLC13A2, CCNY, TAP2, AGPAT4, S100A4, CTSS, STAT1, RASA1, DCLK1, PNN, CEP290, PLVAP, VAMP3, MTDH, CFAP43, ECM2, STAP1, FGD4, VBP1, SEC22B, RRM2, MKLN1, CDHR1, ROCK2, FPR1, VPS13A, SP110, PIBF1, NR1D1, KCNK2, STAB1, CCR6, CCL17, MCFD2, PON1, BIRC3, SYK, RPS24, PCMTD1, CDCA8, CHL1, XPO1, ENG, CLCA4, DSP, TIMP4, IGFBP6, EDEM3, BCL2L15, JMJD1C, SCHIP1, ANTXR1, RAMP2, HGF, STAG2, DSCC1, PPIG, DNASE1L3, UBE2E3, CCNH, ZNF431, LILRB4, PIH1D2, CD177, PPP4R3A, CCDC33, DNAJB4, RBM25, LUC7L3, PSAP
Column: pone.0164027.s002.xlsx-Total_list_2-Unnamed_1; pone.0164027.s002.xlsx-Sheet2-Official_gene
Caption: expressed, mostly upregulated, in the lungs of protected compared to naive (D0 unprotected) mice (**S1 Table**)  Differentially expressed genes in the lungs of protected and unprotected mice following a B. pertussis challenge.Full list of 786 genes that are differentially expressed in the lungs of protected and unprotected mice following a B. pertussis challenge. Information includes official gene symbol, cluster number, expression profiles, EntrezID, Pubmed link, and full gene name.(XLSX)  Click here for additional data file

Paper: PMC5053408
